Paper: PMC7156401
Gene lists read by software from the paper's tables and supplementary files (Rummagene). Names were converted to human gene symbols, whatever the organism studied; row order is not kept.

Column: 41467_2020_15585_MOESM4_ESM.xlsx-Supplemental_Table_S1-Supplemental_Table_S1_Signature_genes_used_to_perform_clustering_analysis
Caption: Source data: The source data underlying Figs. **1**  Supplementary Tables
Genes (73): GNB3, GLI3, CADM2, PYGM, GRIK3, GNAT1, ST18, TPH1, SLC1A3, CHN2, MEIS1, SCG5, RFTN2, HK2, RP1, SNCAIP, GNG3, CHRM3, TNC, MAB21L2, MFAP4, TULP1, SOX2, OTX2, ROBO1, PPP2R2C, USH2A, CACNA1A, GRIA4, LRRC7, ZMAT4, SAG, TSPAN18, CXCR4, ABCA4, PRICKLE2, NDST3, FSTL5, SEMA6A, ALCAM, CYYR1, AKAP6, RPGRIP1, TENM1, ESRRG, IMPG2, CABP5, CTTNBP2, SLC1A7, NDP, EPHA3, PCSK2, RD3, LGI1, SATB2, EBF2, ADGRV1, RASGRF2, DMD, CHL1, TSHZ3, BOC, HHIP, ZFPM2, GPR85, CDKN1C, SFRP1, POU3F2, ANGPTL2, ATOH1, ADGRG1, CACNA2D4, TTR
